Gene lists read by software from the paper's tables and supplementary files (Rummagene). Names were converted to human gene symbols, whatever the organism studied; row order is not kept.

Genes (238): ABCC4, ACTR2, ACY1, ADAM28, ADI1, AFF2, AGTPBP1, AGTRAP, AHDC1, AKAP1, AKNA, ANKRD36B, ANKRD36C, ANO5, AP5S1, ARLN, BRD10, C1QTNF3, C2orf15, C5orf34, CAMLG, CAPS2, CCDC102A, CCDC180, CCDC39, CCDC7, CCDC82, CCNDBP1, CD3D, CDCA2, CDKN2AIP, CEP192, CFAP69, CIPC, CMPK1, COLQ, COPS4, COX6C, CTDP1, CZIB, DBP, DCBLD1, DDHD2, DDX17, DDX47, DENND1B, DEPDC7, DHRS13, DHX8, DNAAF5, DNASE1L1, DPY19L4, DTD1, DYRK1B, DZIP3, E2F7, EBF4, EFR3A, EID1, EIF2AK4, EME1, ERCC3, ERCC6L, ESPN, EXO1, EYA3, F11R, FAH, FAM168A, FAN1, FASTKD3, FLVCR2, FMO5, GAPVD1, GEN1, GLIS2, GLT8D1, GNG10, GOLGA8B, GPATCH1, GPR157, H2AC19, HADHB, HCFC1R1, HDIP1, HEATR5A, HMGXB4, HOXA10, HOXC4, IFT140, IL13RA1, IREB2, ISCA2, ITFG1, KAZALD1, KSR1, KTI12, L3MBTL3, LMAN1, LSG1, LYSET, LYSMD1, MAP3K13, MCM5, MCOLN1, MCTP1, MED28, MICOS13, MLH1, MMAB, MORN2, MREG, MRPL20, MTM1, MTNAP1, MYO6, NDUFA7, NEDD8, NIPSNAP3B, NMRK1, NRCAM, NRDE2, NXPH4, OCA2, PARM1, PCNA, PDE1A, PIAS2, PIK3R1, PLAU, PLCD4, PLS1, PODN, POU6F2, PPP2R5A, PPP4R1, PPWD1, PRKAB2, PRKCH, PRR4, PSMD7, RAB17, RAB37, RAB43, RAF1, RBKS, RBM44, RCHY1, RFESD, RFXAP, RIC1, RIN2, RIOK1, RIOK2, RLIG1, RNPEP, RPAP1, RPL36AL, RTTN, SCNN1A, SEMA3F, SH3KBP1, SHH, SHOC2, SIKE1, SIL1, SLC12A6, SLC25A26, SLC27A5, SLC2A13, SLC9A6, SMC4, SMDT1, SNCA, SNX29, SPATA7, SPINK5, SPSB2, SPTBN5, STAMBPL1, STK36, TAF2, TAF6L, TAS2R43, TBC1D2B, TDRKH, TEF, TFIP11, TM9SF2, TMEM150C, TMEM161B, TMEM17, TMEM256, TMPRSS5, TMSB4X, TNNC1, TRAPPC2L, TRAPPC4, TREX1, TRMT2B, TSG101, TSTD3P, TTC3, TWSG1, TXN2, U2SURP, UBE2L6, UBR7, UGCG, UNC13D, UNC93B1, URB1, USP32, WDR89, ZBTB21, ZBTB26, ZC3HAV1, ZDHHC23, ZER1, ZKSCAN3, ZNF283, ZNF326, ZNF337, ZNF394, ZNF43, ZNF512, ZNF516, ZNF525, ZNF629, ZNF680, ZNF695, ZNF696, ZNF699, ZNF736, ZNF768, ZRANB1, ZWINT, ZYG11A
Column: pone.0224523.s001.docx-0-Gene
Caption: genes that are treatment-specific for CVC and maraviroc relative to sofosbuvir is shown in **S1A and S1B Table**  Differentially regulated genes. Up- and down-regulated genes treatment-specific for CVC (A) and maraviroc (B) relative to sofosbuvir.(DOCX)  Click here for additional data file

Paper: PMC6818973
